Paper: PMC8818591
Gene lists read by software from the paper's tables and supplementary files (Rummagene). Names were converted to human gene symbols, whatever the organism studied; row order is not kept.

Column: JCSM-13-743-s011.xlsx-314_upregulated_genes-27_human_cancer_types
Caption: one type of cancer. This resulted in 314 up‐regulated and 173 down‐regulated genes ( **File S3**)  File S3. List of genes coding for secreted proteins that are differentially expressed in C/EBPβ‐overexpressing myoblasts and in human cancers. Lists of 314 upregulated and 173 downregulated genes in C/EBPβ‐overexpressing myoblasts (with ≥2‐fold change and p.adj ≤ 0.05) and in at least 1 type of human cancer from the Nielson group.54  Click here for additional data file
Genes (314): ABAT, ACOT1, ACP3, ACP5, ACTA2, ADAM12, ADAM23, ADAMTS12, ADAMTS15, ADAMTS16, ADAMTS2, ADAMTS3, ADAMTS5, ADAMTS9, ADAMTSL3, ADAMTSL4, ADGRL2, ADM, AEBP1, AGAP2, AGT, AK4, ALDH1A3, ALKAL1, ALPL, ANGPT4, ANGPTL7, AOC3, APBB1IP, APLP1, APOC1, ARHGEF6, ASPN, ASS1, BAMBI, BCL3, BGN, BICC1, BMP4, BPIFB1, BPIFC, BRINP3, C1QTNF1, C1RL, C3, CACNA1A, CACNA1D, CACNA1G, CAMP, CASP1, CASP14, CASP4, CAV1, CCDC88B, CCK, CCL2, CCL7, CCN2, CCN5, CD74, CD93, CDH11, CDH17, CDH6, CELSR1, CEMIP, CFAP100, CFAP46, CFH, CGREF1, CHST12, CILP, CLCA2, CLU, CNN1, CNRIP1, CNTN1, COL10A1, COL11A1, COL11A2, COL12A1, COL1A1, COL1A2, COL24A1, COL25A1, COL3A1, COL5A1, COL5A2, COL6A1, COL6A2, COLEC12, CPA6, CPM, CRISPLD2, CRLF1, CROCC2, CSF1, CSF1R, CTHRC1, CTSG, CXCL1, CXCL14, CXCL16, CXCL5, CYB5A, DKK3, DOCK10, DPEP1, DRAXIN, ECM2, EFEMP1, EGFR, EHD3, ELN, EMID1, EMILIN1, EMILIN2, ENAH, ENPP1, ENPP3, EPHB2, EREG, EVA1A, F3, F5, F7, FABP4, FABP7, FAM114A1, FAM161A, FAM181B, FAM20A, FAS, FAT2, FAT4, FBLN1, FBLN5, FBLN7, FGF10, FGF7, FGFR2, FIBIN, FMOD, FST, FSTL1, FZD8, GAS6, GDA, GDF6, GFPT2, GLRX, GPM6B, GPX3, GSTK1, HEPH, HGF, HMCN2, HP, HPGD, ICAM5, IGF2, IGFBP4, IGFBP7, IL15, IL17RE, IL18RAP, IL1RAP, IL1RN, IL33R, INHBA, INHBB, ISLR, ISM1, ITGA1, ITIH2, ITIH5, JAG1, KAZALD1, KCNAB2, KIF1A, KIF21B, KNG1, LAMA4, LCP1, LGALS3BP, LGALSL, LMCD1, LMOD1, LOX, LPL, LTBP2, LY6D, LYPD6B, MAPK13, MARK1, MASP1, MEGF6, MFAP2, MFAP5, MGST1, MKX, MMP13, MMP19, MMP2, MMP3, MYL9, MYLK, NAALADL2, NCF2, NETO2, NID2, NNMT, NOTUM, NPR3, NRG1, NT5E, OLFML3, OLR1, OPTC, ORM1, ORM2, OSMR, PALLD, PARP14, PCSK2, PCSK6, PDGFRL, PI15, PI16, PILRA, PLA2G2D, PLA2G5, PLB1, PLEKHA6, PLXDC2, PODNL1, PODXL2, POSTN, PRELP, PRG4, PROKR1, PSMB9, PTGES, PTN, PTPRU, PTX3, RAB32, RARRES2, RBP1, RCN3, RELT, RIGI, RNASE10, ROR1, RSPO1, RSPO2, RTL9, RTN4RL1, RTN4RL2, S100A8, SBSN, SCG2, SELENOP, SEMA3G, SEMA4A, SERPINA12, SERPINE2, SERPING1, SFRP1, SFRP2, SHROOM3, SLC16A3, SLPI, SMOC1, SMOC2, SMPDL3A, SMPDL3B, SP100, SPARC, SPARCL1, SPATS2L, SQOR, SRGN, SRPX2, ST8SIA4, STARD8, STC1, SUSD2, SVEP1, TACSTD2, TAGLN, TGFBI, TGM5, THBD, THBS1, THBS2, THSD1, THSD7A, TIAM1, TIFA, TNFAIP6, TNFRSF1B, TNFRSF21, TNS4, TPSAB1, TRHDE, UBA7, UNC5C, VEGFD, VLDLR, VWF, WDR93, WNT5B, XDH
